Gene lists read by software from the paper's tables and supplementary files (Rummagene). Names were converted to human gene symbols, whatever the organism studied; row order is not kept.

Genes (1480): AAAS, AAR2, ABCA2, ABCA3, ABCA7, ABCB8, ABHD14A, ABL2, ABLIM3, ACOT1, ACP2, ACTA1, ACTA2, ACTG1, ACTL6B, ACTN1, ACVR1, ACVR1B, ACVRL1, ADAM11, ADAM15, ADAM19, ADAM8, ADAMTS1, ADAMTS10, ADAMTS12, ADAMTS14, ADAMTS2, ADAMTS3, ADAMTS7, ADAMTS9, ADAMTSL2, ADCY3, ADCY6, ADGRA2, ADGRG1, ADGRL2, ADIPOR1, ADM, ADRA2A, AEBP1, AEBP2, AFMID, AGAP2, AGBL5, AGFG2, AGRN, AHCYL2, AK3, AKNA, AKR1B10, ALAD, ALAS2, ALDH4A1, ALDOA, ALDOC, ALMS1, ALPL, ALYREF, AMER1, AMHR2, AMOTL2, AMPD2, AMT, ANAPC1, ANKRD11, ANKRD13D, ANKRD17, ANKRD34A, ANKZF1, ANTXR2, AP1B1, APBA3, APBB1, APEH, APEX1, APH1A, APLNR, APOA1, AQP2, AR, ARAP1, ARAP3, ARF3, ARFIP2, ARHGAP23, ARHGAP26, ARHGAP35, ARHGAP44, ARHGAP45, ARHGAP6, ARHGDIG, ARHGEF1, ARHGEF16, ARHGEF17, ARHGEF2, ARHGEF37, ARID1A, ARID3A, ARID3B, ARID5A, ARL4C, ARMC6, ARNT, ARPC1B, ARSA, ARSI, ARTN, ASB1, ASB8, ASH1L, ASIC3, ASPN, ASS1, ASXL2, ATF6, ATF7, ATG101, ATN1, ATP13A1, ATP13A2, ATP1B1, ATP1B4, ATP2B4, ATP5F1B, ATP5MC2, ATP5MC3, ATP6V0E1, ATRAID, ATXN1L, ATXN7L2, ATXN7L3, AUP1, AXL, B4GALT2, B4GALT7, B9D1, BACE1, BAG4, BAK1, BANF1, BAX, BAZ2A, BCAR1, BCAT1, BCL7B, BCOR, BCORL1, BLOC1S3, BLTP3A, BMP1, BOLA1, BOP1, BRD4, BRF2, BRPF1, BSN, BTBD19, BYSL, C1QA, C1QB, C1QTNF1, C1R, C2CD2, C3, CA9, CACHD1, CACNA1H, CACNA2D2, CACNB1, CACNB3, CALB2, CALU, CAMK1D, CAMKK2, CAMTA2, CAP1, CAPN11, CAPN15, CASC3, CASKIN2, CASP9, CAVIN1, CBFA2T3, CBL, CBX4, CBX5, CBX8, CC2D1A, CCDC142, CCDC3, CCDC69, CCM2, CCN4, CCN5, CCNL1, CCNT1, CD14, CD276, CD40, CD93, CD99L2, CDC6, CDCA3, CDH11, CDK12, CDK18, CDK4, CDK5, CDK5R2, CDKN1C, CDKN2C, CDON, CDT1, CEBPA, CEBPB, CEBPD, CELSR2, CELSR3, CENPA, CEP164, CERS2, CFAP45, CFD, CHD8, CHEK1, CHERP, CHMP1A, CHPF, CHRD, CHTF18, CHTOP, CISH, CLCN5, CLCN7, CLDN11, CLIC2, CLIC3, CLK3, CLN6, CLP1, CLTB, CLU, CMKLR1, CMTM7, CNKSR1, CNN2, CNNM4, CNOT12, CNPY2, CNTFR, CNTN6, CNTNAP1, COG1, COL11A1, COL12A1, COL14A1, COL16A1, COL18A1, COL1A1, COL1A2, COL27A1, COL4A1, COL4A2, COL4A5, COL4A6, COL5A1, COL5A2, COL6A1, COL6A2, COL6A3, COL7A1, COL8A2, COPA, COPE, COQ10A, COQ4, CORO1B, CORO1C, CORO7, COX5B, CPE, CPSF7, CR1, CRB2, CREB3L1, CREB3L4, CRIP1, CRKL, CRTC1, CRTC2, CRYBB1, CRYL1, CRYM, CS, CSF1, CSF3R, CSGALNACT1, CSK, CSPG4, CSPG5, CSRP1, CSTF2, CTNND1, CTSA, CTSB, CTSK, CTSS, CTTN, CTTNBP2NL, CYBA, CYP17A1, CYP21A2, CYP27A1, CYP2J2, CYP2R1, CYTH1, DACH1, DACT1, DACT2, DALRD3, DAPK3, DAZAP1, DBN1, DBNL, DCBLD1, DCHS1, DCTN1, DCTN2, DCX, DDHD2, DDIT4, DDOST, DDR2, DDX25, DDX54, DECR2, DEDD, DELE1, DEPTOR, DES, DGUOK, DHH, DHRS13, DHX30, DIO3, DIS3L2, DKK3, DLAT, DLGAP3, DLK2, DMAC2L, DMTN, DNAJA1, DNAJB11, DNAJB2, DNAJB5, DNMT3A, DOCK2, DOCK5, DOHH, DOK1, DONSON, DPEP1, DPH2, DPH6, DPT, DPYSL3, DQX1, DSTYK, DTX1, DTX3, DTX4, DUSP12, DVL1, DYSF, EBF1, ECE1, ECM1, EDA2R, EEF2, EFNA1, EFNB1, EGFLAM, EIF3F, EIF4B, EIF4EBP2, EIF4G1, ELK3, ELMOD3, ELN, ELOVL7, EMC1, EMC10, EMID1, EMILIN1, ENC1, ENG, ENGASE, ENTPD1, ENTPD2, ENTPD4, ENTPD7, ENTPD8, ENTREP3, EPB41L3, EPHA1, EPHA5, EPHB1, EPHB3, EPN3, EPS8, EPS8L2, ERBB2, ERN2, ESAM, ESPL1, ETV3, ETV5, EVI2B, EWSR1, EXOSC5, EXT1, EXTL1, FA2H, FAAP100, FAM171A2, FAM193B, FANCA, FANCE, FARSA, FASTK, FBF1, FBH1, FBLN1, FBLN7, FBN1, FBN3, FBXL14, FBXO34, FBXO38, FBXO42, FBXW8, FCHSD1, FDXR, FECH, FEM1B, FES, FGF12, FGFR1, FGFR3, FGFRL1, FGL2, FGR, FHIP1B, FHL5, FHOD1, FIP1L1, FJX1, FKBP10, FKBP7, FKBP8, FLII, FLNC, FLOT2, FLRT1, FMNL3, FMOD, FN1, FNBP4, FNDC3A, FNDC4, FNTB, FOLH1, FOSB, FOSL2, FOXO6, FOXP4, FOXRED1, FOXS1, FPGS, FRAS1, FRS3, FRZB, FSCN1, FTL, FTSJ1, FTSJ3, FUCA1, FURIN, FXYD6, FZD1, FZD2, FZD9, G6PC3, G6PD, GAA, GABBR1, GABRG1, GADD45A, GALE, GALNT5, GALT, GANAB, GAS2L1, GATA5, GATAD2A, GATAD2B, GCAT, GCC1, GCDH, GFRA4, GGCX, GHDC, GINS2, GIPC1, GJA5, GJC1, GLCE, GLDN, GLI1, GLIS2, GLMP, GM2A, GNAI2, GNAO1, GNG10, GNG12, GNL1, GNL3, GOLIM4, GON4L, GOT2, GP2, GPC4, GPKOW, GPR149, GPR17, GPR20, GPR27, GPR37L1, GPR83, GPRIN1, GPX3, GRAP, GRB7, GRHPR, GRIK3, GRIN1, GRK2, GRK6, GRN, GSE1, GSS, GTF2H4, GTF3C2, GTPBP1, H1-10, H2AC21, H2AZ2, HACD4, HARBI1, HAX1, HCFC1, HCN2, HDAC5, HDAC6, HDAC7, HDDC3, HDHD3, HECTD3, HEPACAM2, HEXA, HEXIM1, HIC1, HIP1, HIPK2, HMCN1, HMGA1, HNRNPA0, HNRNPL, HNRNPM, HNRNPU, HOOK2, HPGDS, HSD17B10, HSPA12B, HSPB1, HSPG2, HTR2B, HTRA2, HYPK, ID2, ID3, ID4, IDH3G, IER5, IFI30, IFITM3, IFRD2, IGF1, IGF2BP2, IGFBP4, IGFBP5, IGHMBP2, IGSF10, IHH, IKBKG, IL11RA, IL17RE, IL6R, ILF3, ILK, IMP3, INHA, INHBC, INO80B, INPPL1, INTS3, IPO13, IQGAP3, IRF5, IRF8, ISCU, ISG20L2, ISLR, ISOC2, ISYNA1, ITGA10, ITGA11, ITGA2, ITGA3, ITGB1, ITGB3, ITPKB, ITPR3, ITPRID2, JAGN1, JAM3, JAML, JTB, JUND, KANSL1, KANSL2, KANSL3, KAT2A, KCNAB2, KCNH2, KCNIP3, KCNJ2, KCNMA1, KDELR2, KDM2A, KDM5A, KDM5C, KDR, KHDC4, KHDRBS1, KIAA0513, KIAA1614, KIAA2013, KIF23, KIF3C, KIF7, KIRREL1, KLF15, KLF17, KLF2, KLF4, KLF5, KLF8, KLHDC8B, KLHL17, KLHL25, KPNB1, KRABD1, KRIT1, KRT1, KRT14, KRT18, KRT19, KRT8, LAMA2, LAMA5, LAMC2, LARP1, LASP1, LCP1, LDB1, LEMD2, LFNG, LGALS1, LHFPL2, LHFPL6, LIMD1, LIMK1, LIPA, LIPG, LIPT2, LLGL1, LMAN2, LMNA, LMNB2, LMOD1, LMTK1, LOX, LOXL1, LOXL3, LPXN, LRCH4, LRP1, LRR1, LRRC25, LRRC26, LRRC32, LRRC40, LRRC4B, LRRC73, LRRC75A, LRRFIP1, LRRN2, LSM12, LTBP1, LUC7L, LUM, LURAP1, LVRN, LY6E, LYPLA2, LZTS1, LZTS2, MACF1, MAF1, MAFF, MALT1, MAN1C1, MAN2A2, MAP1A, MAP2K2, MAP2K7, MAP3K11, MAP3K12, MAP4, MAP4K5, MAP7D1, MAPK7, MAPK8IP2, MAPKAPK2, MAPRE3, MAPT, MARCKSL1, MAST3, MAT2A, MCAM, MCM2, MCM3, MCM6, MDFI, MEAK7, MED16, MED24, MEF2D, MEGF10, MEGF6, MEPCE, MERTK, METRN, METRNL, METTL13, MFAP2, MFGE8, MGAT1, MGAT2, MGAT4B, MGLL, MGRN1, MICALL1, MID2, MIEN1, MINDY1, MIS18A, MKNK2, MLST8, MMP11, MMP13, MMP15, MMP3, MMP9, MMRN2, MN1, MOB1A, MOGS, MON1A, MON1B, MPEG1, MPPED1, MPRIP, MRC1, MRC2, MRM1, MRPL17, MRPL2, MRPL24, MRPL36, MRPS18B, MSL1, MST1R, MT-ATP6, MT-CO1, MT-CO2, MTA2, MTCL2, MTG1, MTMR3, MTMR4, MTMR9, MTREX, MTTP, MUC1, MUC2, MUL1, MUTYH, MVD, MXD1, MXD3, MYCL, MYH10, MYL4, MYL9, MYLK, MYO18A, MYO1D, MYO1F, MYOC, MYRF, NAAA, NAB2, NACA, NACAD, NAGA, NAGLU, NAGPA, NAIF1, NAPRT, NAV1, NBEAL2, NBL1, NCAPH, NCKAP5L, NCOA1, NCOR2, NCS1, NDE1, NDST1, NDUFV1, NECTIN1, NEK6, NEMP1, NEO1, NES, NEU3, NF2, NFASC, NFE2L1, NFIC, NFKB2, NFKBID, NFKBIE, NFYC, NGF, NHERF1, NHERF2, NIBAN2, NID2, NKAIN1, NLGN2, NLGN3, NLRP12, NOB1, NODAL, NONO, NOP53, NOP56, NOP9, NOS1AP, NOX4, NPDC1, NPHP4, NPR1, NPRL2, NPTX1, NR2F6, NR5A1, NRBP1, NRG2, NSUN5, NT5C1B, NT5M, NTMT1, NUDCD3, NUDT16L1, NUDT8, NUMA1, NUP160, NUP62, OBSL1, OCRL, OGA, OGG1, OLFM3, OLFML2B, OSBP, OSBPL7, OSGEP, OTUD7B, P2RY1, P3H1, P3H3, P4HA3, PACS1, PACS2, PAK4, PALM, PAN2, PAOX, PARP14, PARS2, PATL1, PBK, PBX1, PCBP2, PCSK2, PCSK6, PCSK7, PCSK9, PCYOX1L, PDE2A, PDE4C, PDE5A, PDE7A, PDE7B, PDE8A, PDE8B, PDK2, PDLIM2, PDLIM7, PDRG1, PDXP, PEAR1, PFKFB1, PFN1, PGAP2, PGGHG, PHC1, PHC2, PHF19, PHKG1, PHLDA3, PHOSPHO1, PHYHIP, PI4K2A, PI4KB, PIGS, PIGV, PIH1D1, PIK3C2B, PIK3R2, PIP4K2C, PIP4P1, PKD1, PKDCC, PKNOX2, PLCD3, PLCG1, PLEC, PLEKHA6, PLEKHM1, PLP2, PLPP3, PLXNC1, PLXND1, PMEPA1, PML, PMP22, PNPLA6, PODXL, PODXL2, POFUT1, POLA2, POLG, POLR2A, POLR3GL, POM121, PORCN, POU3F1, PPFIA4, PPIB, PPME1, PPOX, PPP1CA, PPP1R1B, PPP2R1A, PPP3CC, PPP4C, PPP6R2, PPRC1, PQBP1, PRC1, PRCC, PRCP, PRELP, PRICKLE4, PRIM1, PRKAA2, PRKAB2, PRKAG1, PROCR, PRPF19, PRPF39, PRR7, PRUNE1, PSAP, PSD, PSD2, PSMB4, PSMD3, PTBP1, PTCH2, PTGS1, PTK7, PTMA, PTP4A3, PTPN23, PTPN9, PTPRA, PTPRF, PTPRN, PUM1, PURG, PXDN, PXN, PYCR1, QSOX1, R3HCC1L, RAB11FIP3, RAB13, RAB34, RAB3A, RACK1, RAD23A, RAD9A, RADIL, RAI1, RAI2, RALGDS, RAMP2, RANBP9, RAP1GAP, RAPGEF3, RAPGEFL1, RARA, RARG, RARRES1, RARRES2, RASA4, RASIP1, RASSF2, RBBP7, RBFOX3, RBM10, RBM14, RBM15, RBM4, RBM47, RBM4B, RBMX2, RBPMS, RBSN, RCC2, RCE1, RCVRN, RELA, REPIN1, RERG, RETSAT, RFX1, RGS14, RGS3, RHOB, RHOBTB2, RHOC, RHOG, RHOT2, RNF11, RNF130, RNF19B, RNF208, RNF215, RNF24, RNF41, RNF43, RNF44, RNPEP, ROBO4, RPL10A, RPL12, RPL23, RPL31, RPL37A, RPL4, RPL7L1, RPL8, RPRD2, RPS15, RPS2, RPS27, RPS29, RPS3, RPS4X, RPS6KB2, RPTOR, RRM1, RSAD1, RSPO4, RUNX1, RUVBL2, RXRA, S100A16, S100A4, S1PR2, SAG, SAMD12, SARM1, SARS2, SAT1, SCAF4, SCAMP3, SCAP, SCARF1, SCARF2, SCMH1, SDC3, SDF2, SDHD, SEC61B, SELP, SEMA3D, SEMA3F, SEMA4A, SEMA4B, SEMA4C, SEMA6C, SEMA7A, SEPHS1, SERBP1, SERPING1, SERPINH1, SETD2, SETDB1, SFRP4, SFRP5, SGK1, SGSH, SH2B3, SH2D5, SH3GL1, SH3RF2, SH3TC2, SHANK3, SHC2, SHISA6, SHMT2, SHROOM3, SHROOM4, SIGLEC1, SIGMAR1, SIK3, SIN3A, SIPA1L3, SIRT2, SIRT3, SLC12A9, SLC20A2, SLC25A1, SLC25A11, SLC25A14, SLC25A3, SLC25A39, SLC25A42, SLC26A11, SLC27A4, SLC2A10, SLC2A4RG, SLC30A2, SLC33A1, SLC38A10, SLC39A1, SLC3A2, SLC44A2, SLC45A3, SLC4A1, SLC4A2, SLC5A6, SLC6A8, SLC6A9, SLC7A3, SLC7A4, SLC8B1, SLC9A1, SLCO2B1, SMAD4, SMAD6, SMAD7, SMARCA4, SMARCC2, SMARCD1, SMARCD2, SMIM3, SMO, SMOC2, SMPD1, SMTN, SMURF2, SNED1, SNIP1, SNPH, SNRK, SNRNP27, SNRNP40, SNRPA, SNTA1, SNX17, SNX27, SOCS7, SORBS3, SOX13, SOX17, SOX18, SP1, SPAG5, SPARC, SPEG, SPEN, SPG11, SPHK1, SPOCK2, SPOP, SPR, SPRYD3, SPTB, SPTBN4, SRC, SRCAP, SREBF1, SRF, SRGAP1, SRGAP3, SRSF2, SRSF6, SRXN1, SSH3, SSTR2, ST3GAL2, ST6GALNAC2, STAB1, STARD10, STARD3, STARD8, STAT2, STAT3, STAT5B, STAT6, STIM1, STIP1, STK11, STK36, STMN4, STRA6, STRIP1, STT3A, STUB1, STX1A, STX6, STXBP1, SUGP1, SULT2B1, SUOX, SV2A, SVEP1, SYDE1, SYVN1, TACC1, TADA3, TAF1C, TAF9B, TAFA3, TAGLN, TAMALIN, TANGO6, TAP1, TARBP2, TARS2, TBC1D10A, TBC1D24, TBC1D25, TCERG1, TCF15, TCF21, TCF3, TCF7L1, TCHH, TCIRG1, TECR, TEPSIN, TESK1, TEX2, TFAP4, TFEB, TGFB3, TGFBI, TGM2, TGOLN2, THADA, THAP11, THBD, THBS3, THOP1, THRA, THY1, TIMELESS, TIMM10, TINAGL1, TK1, TKFC, TLCD3A, TLE1, TLE3, TLE5, TLN1, TLX2, TMBIM6, TMC6, TMCC2, TMEFF2, TMEM127, TMEM150A, TMEM161A, TMEM214, TMEM41A, TMEM64, TMEM9, TMLHE, TMSB4X, TMUB1, TMX2, TNC, TNFRSF13C, TNFRSF1A, TNFRSF21, TNFRSF6B, TNFSF10, TNPO3, TNRC18, TNRC6A, TNRC6C, TNS2, TNXB, TOMM40L, TOP2A, TP53I3, TPM1, TPM2, TPM3, TPM4, TPP1, TRAFD1, TRAPPC5, TRIM28, TRIM3, TRIM41, TRIM46, TRIM8, TRIOBP, TRMT112, TRPA1, TSFM, TSPAN6, TTC14, TTC31, TTLL13, TTYH2, TUBB3, TUBG1, TUSC2, TUT1, TWF2, TYSND1, TYW1, TYW2, TYW3, U2AF2, UBA1, UBAC1, UBE2Z, UBL5, UBL7, UBTF, UBXN1, ULK3, UNC13D, UNC45A, UNC5A, UNC5B, USP21, USP24, USP39, USP43, UTP14A, VAMP3, VASN, VCAN, VEGFA, VMA12, VPS26B, VPS4A, VPS51, VSIG4, VWA1, VWCE, VWF, WASF2, WBP1, WDR18, WDR45, WDR55, WDR7, WDR81, WDR83, WIPF2, WNK1, WNT10A, WNT4, WNT6, WSB1, WSB2, WWP2, XAB2, XPO6, YARS1, YBX1, YJU2, YPEL4, ZBTB16, ZBTB17, ZBTB7A, ZC3H4, ZDHHC3, ZFP3, ZFP36L1, ZFP37, ZFP64, ZFPM1, ZMIZ2, ZNF239, ZNF276, ZNF282, ZNF319, ZNF362, ZNF414, ZNF420, ZNF467, ZNF501, ZNF652, ZNF687, ZNF703, ZNF710, ZNF740, ZNF777, ZNRF1, ZP3
Column: 12864_2019_6043_MOESM16_ESM.xlsx-TableS16-Unnamed_8

Genes (434): ABCC5, ABCC6, ACTL6A, ADAM17, ADAMTS13, ADAMTS5, ADCY5, AFF4, AGO1, AGO4, AHNAK, AKR1E2, AKT1, ALCAM, ALDH1A1, AMMECR1, ANTXR1, ANXA5, APBA1, APC, APP, AQP1, ARHGAP20, ARHGEF6, ARHGEF9, ARID1B, ARL14EP, ARL5B, ARX, ASPH, ATF2, ATP2A3, ATP2B1, AUTS2, B3GAT1, BABAM2, BACE2, BAG1, BASP1, BAZ1A, BICD2, BMPER, BMPR1B, BNC2, BPNT2, BRWD3, BST1, C1QC, CAMK2G, CAPRIN1, CASP2, CASP6, CAV1, CBFB, CBX2, CBX3, CCDC80, CCL21, CCL4, CCNY, CD36, CD99, CDH5, CDK19, CDK2AP1, CDK6, CELF5, CHD2, CHN2, CHRDL1, CHRM2, CHST15, CHSY1, CIRBP, CNOT6, CNTN1, COL15A1, COL4A3, COL7A1, CPSF6, CREB1, CRK, CRLS1, CSF1R, CSNK1A1, CSTF1, CTBP2, CTDSPL, CTIF, CTNNB1, CUX1, CYLD, CYP7A1, CYTH3, DCN, DDX18, DDX42, DDX5, DHX9, DIAPH3, DIP2C, DLG5, DPYD, DSEL, DSP, DST, DUSP7, DYNC2H1, DYRK1A, DYRK2, EDC4, EGLN1, EIF3A, ELAVL2, ENTPD8, ENTREP1, EP400, EPAS1, ERBB3, ERBIN, ERG, ERGIC1, F3, F5, FAIM, FAIM2, FAM120A, FAT1, FAXDC2, FIBIN, FLRT2, FLRT3, FLVCR1, FMNL2, FNDC1, FOXL1, FOXN2, FOXO1, FST, FSTL1, FUBP3, FYB1, FYN, FZD10, FZD4, FZD7, GAS1, GAS6, GATA4, GDNF, GDPD5, GJA1, GLI2, GNA11, GNAI1, GNAS, GNB1, GNS, GPR50, GPR65, GPSM2, GREB1, GTPBP3, GUCY1A1, GUCY1A2, GUCY1B1, GYPC, HAPLN3, HEXB, HGF, HIF1A, HIPK1, HIVEP2, HMGB1, HMGXB4, HNRNPH1, HNRNPK, HNRNPLL, HNRNPR, HNRNPU, HOXB4, HS6ST1, HSPA12B, HTRA3, IDE, IGF2, IGFBP7, IL1R1, INHBB, INPP4A, IRAG1, ITGA1, ITGA8, ITPR2, KCNA3, KCNE4, KCNJ12, KDR, KITLG, KLF13, KLF9, KMT2A, KREMEN1, LAPTM5, LARP1B, LBR, LMO2, LPAR1, LPP, LRP12, LRRC17, LRRC58, LUC7L2, MAF, MAFB, MAP3K3, MAP4K4, MAPK1, MARCKS, MBNL1, MCAT, MED14, MED30, MELK, MICAL1, MIER1, MITF, MMP16, MMP2, MRTFB, MSRB3, MTNR1B, MXRA5, MYD88, MYH9, MYOF, NAAA, NADK2, NCAM1, NCF2, NCKAP1, NCOA3, NFAT5, NFIB, NID1, NLGN4X, NOTCH1, NPHP3, NPR2, NR2F2, NRIP1, NRP1, NRP2, NTNG1, NXT2, OGN, ORAI1, OSBPL8, OSTC, P2RY14, P2RY6, PABIR1, PABPC1, PACSIN2, PAK3, PARG, PBRM1, PCDH19, PCGF3, PDGFA, PDIA4, PDIA5, PDIA6, PGR, PGRMC1, PIK3C2G, PIP4K2B, PKD2, PKN2, PLXDC1, PLXNA1, PLXNB2, POLB, POSTN, PPARG, PPID, PPIL4, PRDM2, PRKAR1B, PRKX, PROS1, PTGR3, PTMS, PTPRB, PTPRG, QKI, RAB11FIP2, RAB33B, RAD21, RAP1A, RAP2C, RASSF5, RBFOX2, RBL1, RBMS1, RCN1, RCOR1, REEP5, REST, RGL1, RGMA, RHOG, RHOJ, RHOU, RIPK2, RIT1, RNFT1, RNGTT, RPN2, S1PR1, S1PR3, SACM1L, SDC2, SEL1L3, SEMA3A, SEMA3C, SEMA5B, SEPTIN7, SERINC3, SERPINF1, SERPINF2, SETBP1, SETDB2, SFPQ, SLAIN2, SLC12A2, SLC12A5, SLC16A10, SLC1A3, SLC25A20, SLC25A6, SLC27A6, SLC30A4, SLC30A7, SLC37A3, SLC39A6, SLC39A8, SLC49A4, SLC4A3, SLC7A5, SLC9A9, SMAD1, SMAD2, SMAD5, SMC2, SMC5, SNRNP70, SNX13, SOX4, SPRED2, SRRM1, SRSF11, SRSF3, SS18, SSBP2, SSR3, STAG2, STRN3, STX2, STX7, SUFU, SWAP70, TAF2, TANK, TBL1X, TBPL1, TBX2, TEK, TFDP1, TGFB2, TGFBR2, THBS1, THBS2, THOC7, THRAP3, TIMP3, TLR7, TM9SF2, TMED2, TMED5, TMED7, TMEM43, TMEM67, TMEM68, TMTC1, TNFRSF11A, TNFRSF1B, TNKS2, TNS1, TOP1, TOP2B, TRADD, TRAM1, TRPC1, TRRAP, TSPAN12, TSPO, TTC21B, TYRO3, UAP1L1, UBE2A, UBE2R2, UBE3C, UBP1, UBR2, UGCG, USP10, UTP15, VCL, VRK3, WAC, WDR1, WIF1, XIAP, YY1, ZBTB2, ZBTB33, ZC4H2, ZEB2, ZMYM4, ZNF367, ZNF462, ZNF469, ZRANB2
Column: 12864_2019_6043_MOESM16_ESM.xlsx-TableS16-Unnamed_12

Paper: PMC6720064 (part 2 of 2)
